Paper: PMC7690952 (part 2 of 3)
Source: Rummagene, which extracts columns of genes from supplementary tables. Genes are given as human symbols even where the study used another organism, and not in the table's order.

Column: elife-58277-fig6-data1.xlsx-Analyzed-Gene_names
Caption: Mass spectrometry data used in Figure 6d
Genes (647): AAAS, ABCB10, ABCB7, ACAD9, ACADM, ACADSB, ACADVL, ACAT1, ACSL1, ACSL3, ACSL4, ACTB, ADPGK, AFG3L2, AGK, AGPAT1, AGPS, AGTRAP, AHSA1, AIFM1, ALCAM, ALDH18A1, ALDH3A2, ALG1, ALG2, ALG5, AMT, APMAP, APOO, ARCN1, ARL6IP1, ARL6IP5, ARLN, ATL2, ATL3, ATP1A1, ATP1B3, ATP2A2, ATP5F1A, ATP5F1B, ATP5F1C, ATP5F1D, ATP5IF1, ATP5ME, ATP5MF, ATP5MG, ATP5PB, ATP5PD, ATP5PF, ATP5PO, ATP6AP1, ATP6AP2, ATP6V1A, ATP6V1H, ATXN10, AUP1, B2M, B4GAT1, BAG6, BAX, BCAP31, BCS1L, BET1, BLOC1S4, BNIP1, BSG, BZW1, BZW2, CAD, CANX, CBR1, CBR3, CCDC47, CCDC51, CCT3, CCT4, CCT6A, CCT7, CCT8, CD151, CD276, CD47, CD63, CD81, CD9, CD99, CDC25A, CDC42, CDIPT, CDK1, CEP97, CERS2, CHCHD3, CHDH, CHP1, CIAO2B, CIP2A, CISD1, CISD2, CLCC1, CLINT1, CLPB, CLPTM1, CLPX, CMC1, CNIH4, CNP, COA3, COMT, COPA, COPB1, COPB2, COPE, COPG1, COPG2, COQ6, COQ7, COQ8A, COX20, COX4I1, COX5A, COX5B, COX6A1, COX6B1, COX6C, COX7A2, COX7B, COX7C, COX8A, COXFA4, CPD, CPT2, CSE1L, CTPS1, CYB5A, CYB5B, CYB5R1, CYB5R3, CYC1, CYP51A1, DARS1, DCAKD, DCD, DDB1, DDOST, DDRGK1, DDX60L, DHCR24, DHODH, DHRS7, DNAAF11, DNAAF5, DNAH5, DNAJA1, DNAJA2, DNAJC19, DNAJC7, DNM1L, DOLPP1, DPM1, DPM3, DYNC1H1, EARS2, ECPAS, EEF1B2, EEF1E1, EEF1G, EEF2, EIF2B2, ELMOD2, ELOC, ELOVL5, EMC2, EPHX1, EPRS1, ERGIC1, ESYT1, ETFA, ETFDH, FADS1, FAF2, FAM3C, FANCD2, FANCI, FAR1, FASTKD4, FASTKD5, FDFT1, FECH, FIS1, FKBP8, FUNDC2, GALK1, GALNT2, GANAB, GAPDH, GART, GBA1, GCDH, GCN1, GDPD1, GET3, GLUD1, GNAI3, GNB1, GNG10, GNG5, GOLT1B, GOSR2, GPD2, GPR180, GPX8, GSTA4, GSTK1, GSTM2, GSTM3, GSTP1, GTF2I, GXYLT1, H4C1, HACD3, HACL2, HADHA, HADHB, HAX1, HCCS, HELLS, HIGD1A, HINT3, HK2, HM13, HMOX1, HMOX2, HNRNPF, HSD17B10, HSD17B11, HSD17B12, HSDL1, HSP90AA1, HSP90AB1, HSPA5, HSPA8, HSPA9, HSPB1, HSPD1, HTATIP2, IARS1, IDH2, IDH3A, IDH3G, IGSF8, ILF2, IMMT, IPO4, IPO5, IPO7, IRS4, ITGB1, ITGB6, JAGN1, JAM3, KHSRP, KPNA2, KPNB1, KRT6B, L2HGDH, LAMP1, LAMP2, LAMTOR2, LAMTOR5, LANCL1, LARS2, LBR, LCLAT1, LDHA, LDHB, LETM1, LMAN1, LMAN2, LMF2, LPCAT1, LRBA, LRPPRC, LRRC59, LSS, M6PR, MAD2L1, MAGT1, MARCKS, MARCKSL1, MAT2A, MCL1, MFN2, MGST3, MLEC, MLST8, MOGS, MPC2, MPDU1, MPV17, MRPL10, MT-ATP8, MT-CO2, MT-CO3, MTCH2, MTFP1, MTOR, MTR, MTX1, MYBBP1A, MYCBP, NAMPT, NAPA, NCAM1, NCAPD2, NCAPH, NCDN, NCEH1, NCLN, NCSTN, NDC1, NDRG1, NDRG3, NDUFA10, NDUFA11, NDUFA13, NDUFA2, NDUFA5, NDUFA6, NDUFA8, NDUFAF2, NDUFAF3, NDUFB10, NDUFB11, NDUFB4, NDUFS1, NDUFS2, NDUFS3, NDUFS6, NDUFS7, NDUFS8, NDUFV1, NDUFV2, NIPSNAP1, NIPSNAP2, NNT, NONO, NPM1, NPTN, NSDHL, NSF, NUFIP2, NUP205, OCIAD1, ODR4, OPA1, OSBP, OSTC, PAIP1, PAM16, PANK4, PCNA, PCYOX1, PCYT1A, PDHB, PEX11B, PEX14, PFKL, PFKM, PFKP, PGRMC1, PGRMC2, PGS1, PHB1, PHB2, PHGDH, PI4K2A, PITPNA, PITPNB, PLA2G4A, PLIN3, POLDIP2, PON2, POR, PPP2R1A, PPP2R1B, PPP6C, PRAF2, PREB, PRKDC, PRXL2A, PSAP, PSMC2, PSMC3, PSMC4, PSMC5, PSMC6, PSMD1, PSMD12, PSMD14, PSMD2, PSMD6, PSMD9, PSME2, PSME3, PTBP1, PTGES2, PTGFRN, PTPN1, PTPRF, PTTG1IP, PVR, PYCR1, PYCR2, PYCR3, QSOX2, RAB10, RAB14, RAB18, RAB1A, RAB21, RAB2A, RAB2B, RAB35, RAB5A, RAB5B, RAB5C, RAB6A, RAB6B, RAB7A, RAB8A, RABL3, RACK1, RALA, RALB, RAN, RANBP1, RANGAP1, RARS1, RDH10, RDH11, RDH14, REEP5, RFC5, RFT1, RHOG, RIF1, RPL10A, RPL11, RPL14, RPL22, RPL23, RPL24, RPL29, RPL3, RPL30, RPL31, RPL34, RPL4, RPL6, RPL7, RPL7A, RPLP1, RPLP2, RPN1, RPN2, RPS12, RPS2, RPS20, RPS23, RPS3, RPS3A, RPS5, RPS6, RPS7, RPS8, RPSA, RRP12, RTN1, RTN3, RTN4, RUVBL1, RUVBL2, RYK, S100A8, SACM1L, SAMHD1, SCAMP1, SCAMP2, SCAMP3, SCARB2, SCCPDH, SCD, SCFD1, SCN8A, SCO2, SDCBP, SDHA, SDHB, SDHC, SEC22B, SEC61A1, SELENOI, SERPINH1, SFN, SFXN1, SH3GLB1, SIGMAR1, SLC16A1, SLC1A5, SLC25A1, SLC25A10, SLC25A11, SLC25A13, SLC25A17, SLC25A24, SLC25A3, SLC25A4, SLC25A5, SLC25A6, SLC30A1, SLC33A1, SLC35A4, SLC35B2, SLC35F6, SLC39A14, SLC3A2, SLC44A1, SLC75A1, SMC2, SNRPF, SPCS2, SPCS3, SPTLC1, SQLE, SRPRB, SSBP1, SSR3, SSR4, STAT3, STOML2, STT3A, STX12, STX18, STX4, STX7, STXBP3, SUCLA2, SUCLG1, SUCLG2, SURF4, SYMPK, SYNGR1, SYNJ2BP, TAMM41, TARS2, TCP1, TECR, TECRL, TEX264, TF, TFRC, THEM6, TIMM17A, TIMM44, TIMM50, TIMM9, TIMMDC1, TM9SF2, TM9SF3, TM9SF4, TMED10, TMED2, TMED3, TMED4, TMED5, TMED7, TMED9, TMEM109, TMEM115, TMEM165, TMEM205, TMEM263, TMEM33, TMEM43, TMEM70, TMPO, TMT1A, TMX1, TMX2, TMX4, TNKS, TNPO1, TNPO3, TOMM20, TOMM22, TOMM40, TOMM70, TOR1AIP1, TOR1AIP2, TPBG, TRIP13, TSPAN3, TSPAN31, TSPAN6, TSPO, TUBA1C, TUBB, TUBB3, TUBB4A, TUBB4B, TUBB6, TUBB8, TUBGCP2, TUFM, UBE2G2, UBE3C, UBXN4, UCK2, UFSP2, UMPS, UNC45A, UQCC1, UQCR10, UQCRB, UQCRC1, UQCRC2, UQCRH, UQCRQ, VAMP7, VAMP8, VAPA, VAPB, VAT1, VCP, VDAC1, VDAC2, VDAC3, VIM, VKORC1, VPS4A, XPO1, XPO5, YIPF5, YIPF6, ZMPSTE24, ZW10

Column: elife-58277-fig6-data1.xlsx-Raw_data_and_normalised_data-Gene_names
Caption: Mass spectrometry data used in Figure 6d
Genes (731): AAAS, AANAT, ABCA8, ABCB10, ABCB7, ACAD9, ACADM, ACADSB, ACADVL, ACAT1, ACSL1, ACSL3, ACSL4, ACTB, ACTG1, ADPGK, ADRM1, AFG3L2, AGK, AGPAT1, AGPS, AGTRAP, AHSA1, AIFM1, AIMP2, ALCAM, ALDH18A1, ALDH3A2, ALG1, ALG13, ALG2, ALG5, AMT, APMAP, APOO, ARCN1, ARL6IP1, ARL6IP5, ARL8B, ARLN, ARMC6, ATL2, ATL3, ATP1A1, ATP1B1, ATP1B3, ATP2A2, ATP5F1A, ATP5F1B, ATP5F1C, ATP5F1D, ATP5IF1, ATP5ME, ATP5MF, ATP5MG, ATP5PB, ATP5PD, ATP5PF, ATP5PO, ATP6AP1, ATP6AP2, ATP6V0D1, ATP6V1A, ATP6V1H, ATXN10, AUP1, B2M, B4GAT1, BAG6, BAX, BCAP31, BCS1L, BET1, BICD2, BLOC1S4, BNIP1, BSG, BZW1, BZW2, CAD, CANX, CASP5, CBR1, CBR3, CCDC47, CCDC51, CCT3, CCT4, CCT6A, CCT7, CCT8, CD151, CD276, CD47, CD63, CD81, CD9, CD99, CDC25A, CDC42, CDIPT, CDK1, CDO1, CEP97, CERS2, CHAF1B, CHCHD3, CHDH, CHMP6, CHP1, CIAO2B, CIP2A, CISD1, CISD2, CLCC1, CLINT1, CLN6, CLPB, CLPTM1, CLPX, CMC1, CNIH4, CNOT9, CNP, COA3, COMT, COPA, COPB1, COPB2, COPE, COPG1, COPG2, COQ6, COQ7, COQ8A, COX20, COX4I1, COX5A, COX5B, COX6A1, COX6B1, COX6C, COX7A2, COX7B, COX7C, COX8A, COXFA4, CPD, CPT1A, CPT2, CSE1L, CTNND1, CTPS1, CYB5A, CYB5B, CYB5R1, CYB5R3, CYC1, CYP51A1, DAD1, DARS1, DCAKD, DCD, DDB1, DDOST, DDRGK1, DDX60L, DHCR24, DHCR7, DHODH, DHRS7, DNAAF11, DNAAF5, DNAH5, DNAJA1, DNAJA2, DNAJC19, DNAJC7, DNM1L, DOLPP1, DPM1, DPM3, DUSP9, DYNC1H1, DYNLT1, EARS2, ECPAS, EEF1B2, EEF1E1, EEF1G, EEF2, EIF2B2, EIF2B3, ELMOD2, ELOC, ELOVL5, EMC2, EPHX1, EPRS1, ERGIC1, ERGIC3, ESYT1, ETFA, ETFDH, EXOC8, F11R, FADS1, FAF2, FAM3C, FANCD2, FANCI, FAR1, FASTKD4, FASTKD5, FDFT1, FECH, FIS1, FKBP8, FUNDC2, GALK1, GALNT2, GALNT7, GANAB, GAPDH, GART, GBA1, GBF1, GCDH, GCN1, GDPD1, GET3, GFM1, GLUD1, GNAI3, GNAS, GNB1, GNG10, GNG5, GNPAT, GOLT1B, GOSR2, GPD1L, GPD2, GPR180, GPX8, GSTA4, GSTK1, GSTM2, GSTM3, GSTP1, GTF2I, GXYLT1, H4C1, HACD3, HACL2, HADHA, HADHB, HAX1, HCCS, HELLS, HIGD1A, HINT3, HK2, HLA-A, HM13, HMOX1, HMOX2, HNRNPF, HSD17B10, HSD17B11, HSD17B12, HSDL1, HSP90AA1, HSP90AB1, HSPA13, HSPA5, HSPA8, HSPA9, HSPB1, HSPD1, HTATIP2, IARS1, IDH2, IDH3A, IDH3G, IGSF8, ILF2, IMMT, IPO4, IPO5, IPO7, IRAK1, IRS4, ITGA6, ITGB1, ITGB6, JAGN1, JAM3, KHSRP, KPNA2, KPNB1, KRT1, KRT10, KRT2, KRT5, KRT6B, KRT9, L2HGDH, LAMP1, LAMP2, LAMTOR1, LAMTOR2, LAMTOR5, LANCL1, LARS2, LBR, LCLAT1, LDHA, LDHB, LETM1, LMAN1, LMAN2, LMF2, LPCAT1, LRBA, LRPPRC, LRRC59, LSS, M6PR, MAD2L1, MAGT1, MARCKS, MARCKSL1, MAT2A, MCL1, MCM7, MDN1, MFN2, MGST3, MLEC, MLST8, MOGS, MPC2, MPDU1, MPV17, MRPL10, MRPL12, MT-ATP8, MT-CO2, MT-CO3, MTCH2, MTFP1, MTOR, MTR, MTX1, MYBBP1A, MYCBP, NAMPT, NAPA, NAPG, NAT14, NCAM1, NCAPD2, NCAPH, NCDN, NCEH1, NCLN, NCSTN, NDC1, NDRG1, NDRG3, NDUFA10, NDUFA11, NDUFA13, NDUFA2, NDUFA5, NDUFA6, NDUFA8, NDUFAB1, NDUFAF2, NDUFAF3, NDUFAF4, NDUFB10, NDUFB11, NDUFB4, NDUFS1, NDUFS2, NDUFS3, NDUFS6, NDUFS7, NDUFS8, NDUFV1, NDUFV2, NIPSNAP1, NIPSNAP2, NNT, NONO, NPM1, NPTN, NSDHL, NSF, NTPCR, NUFIP2, NUP188, NUP205, OCIAD1, ODR4, OPA1, OSBP, OSTC, PAIP1, PAM16, PANK4, PCBP1, PCNA, PCYOX1, PCYT1A, PDHB, PDIA6, PEX11B, PEX14, PFKL, PFKM, PFKP, PGRMC1, PGRMC2, PGS1, PHB1, PHB2, PHGDH, PI4K2A, PIGT, PITPNA, PITPNB, PLA2G4A, PLIN3, POLDIP2, PON2, POR, PPP2R1A, PPP2R1B, PPP6C, PPT1, PRAF2, PREB, PRKDC, PRXL2A, PSAP, PSMC2, PSMC3, PSMC4, PSMC5, PSMC6, PSMD1, PSMD12, PSMD14, PSMD2, PSMD6, PSMD9, PSME2, PSME3, PTBP1, PTGES2, PTGFRN, PTK7, PTMA, PTPN1, PTPRF, PTRH2, PTTG1IP, PVR, PYCR1, PYCR2, PYCR3, QSOX2, RAB10, RAB14, RAB18, RAB1A, RAB21, RAB2A, RAB2B, RAB35, RAB5A, RAB5B, RAB5C, RAB6A, RAB6B, RAB7A, RAB8A, RABL3, RACK1, RALA, RALB, RAN, RANBP1, RANGAP1, RARS1, RDH10, RDH11, RDH14, REEP5, RFC5, RFT1, RHOG, RIF1, RPL10A, RPL11, RPL14, RPL18A, RPL22, RPL23, RPL24, RPL29, RPL3, RPL30, RPL31, RPL34, RPL4, RPL6, RPL7, RPL7A, RPLP1, RPLP2, RPN1, RPN2, RPS12, RPS13, RPS2, RPS20, RPS23, RPS3, RPS3A, RPS5, RPS6, RPS7, RPS8, RPSA, RRAS2, RRP12, RTN1, RTN3, RTN4, RUVBL1, RUVBL2, RYK, S100A8, SACM1L, SAMHD1, SCAMP1, SCAMP2, SCAMP3, SCARB2, SCCPDH, SCD, SCFD1, SCN8A, SCO2, SDCBP, SDHA, SDHB, SDHC, SEC22B, SEC61A1, SEC61G, SEC62, SELENOI, SERPINH1, SFN, SFXN1, SH3GLB1, SIGMAR1, SLC16A1, SLC1A5, SLC25A1, SLC25A10, SLC25A11, SLC25A13, SLC25A14, SLC25A17, SLC25A24, SLC25A3, SLC25A4, SLC25A5, SLC25A6, SLC30A1, SLC33A1, SLC35A4, SLC35B2, SLC35F6, SLC39A14, SLC3A2, SLC44A1, SLC75A1, SLC7A5, SMC2, SMC4, SMIM13, SNRPF, SPCS2, SPCS3, SPTLC1, SQLE, SRPRB, SSBP1, SSR1, SSR3, SSR4, STAT3, STOML2, STT3A, STX12, STX18, STX4, STX5, STX7, STXBP3, SUCLA2, SUCLG1, SUCLG2, SURF4, SYMPK, SYNGR1, SYNJ2BP, SYPL1, TAMM41, TARS2, TBC1D15, TBX19, TCP1, TECR, TECRL, TELO2, TEX264, TF, TFRC, THEM6, TIMM17A, TIMM44, TIMM50, TIMM9, TIMMDC1, TM9SF2, TM9SF3, TM9SF4, TMCO1, TMED10, TMED2, TMED3, TMED4, TMED5, TMED7, TMED9, TMEM109, TMEM115, TMEM165, TMEM205, TMEM263, TMEM33, TMEM43, TMEM70, TMEM97, TMPO, TMT1A, TMX1, TMX2, TMX4, TNKS, TNPO1, TNPO3, TOMM20, TOMM22, TOMM40, TOMM70, TOR1AIP1, TOR1AIP2, TPBG, TPD52L2, TRAPPC5, TRIM28, TRIP13, TRMT112, TSPAN3, TSPAN31, TSPAN6, TSPO, TUBA1C, TUBB, TUBB3, TUBB4A, TUBB4B, TUBB6, TUBB8, TUBGCP2, TUFM, UBE2G2, UBE3C, UBXN4, UCK2, UFSP2, UMPS, UNC45A, UQCC1, UQCR10, UQCRB, UQCRC1, UQCRC2, UQCRH, UQCRQ, VAMP7, VAMP8, VAPA, VAPB, VAT1, VCP, VDAC1, VDAC2, VDAC3, VIM, VKORC1, VMA21, VPS45, VPS4A, VTI1B, WRNIP1, XPO1, XPO5, YIPF5, YIPF6, ZMPSTE24, ZW10

Column: elife-58277-fig6-data1.xlsx-All_peptides_list-Gene_names
Caption: Mass spectrometry data used in Figure 6d
Genes (750): AAAS, AANAT, ABCA8, ABCB10, ABCB7, ACAD9, ACADM, ACADSB, ACADVL, ACAT1, ACSL1, ACSL3, ACSL4, ACTB, ACTG1, ADPGK, ADRM1, AFG3L2, AGK, AGPAT1, AGPS, AGTRAP, AHSA1, AHSG, AIFM1, AIMP2, ALB, ALCAM, ALDH18A1, ALDH3A2, ALG1, ALG13, ALG2, ALG5, AMT, APMAP, APOO, ARCN1, ARL6IP1, ARL6IP5, ARL8B, ARLN, ARMC6, ATL2, ATL3, ATP1A1, ATP1B1, ATP1B3, ATP2A2, ATP2B1, ATP5F1A, ATP5F1B, ATP5F1C, ATP5F1D, ATP5IF1, ATP5ME, ATP5MF, ATP5MG, ATP5PB, ATP5PD, ATP5PF, ATP5PO, ATP6AP1, ATP6AP2, ATP6V0D1, ATP6V1A, ATP6V1H, ATXN10, AUP1, B2M, B4GAT1, BAG6, BAX, BCAP31, BCS1L, BET1, BICD2, BLOC1S4, BNIP1, BSG, BZW1, BZW2, CAD, CANX, CASP5, CBR1, CBR3, CCDC47, CCDC51, CCT3, CCT4, CCT6A, CCT7, CCT8, CD151, CD276, CD47, CD63, CD81, CD9, CD99, CDC25A, CDC42, CDIPT, CDK1, CDO1, CEP97, CERS2, CHAF1B, CHCHD3, CHDH, CHMP6, CHP1, CIAO2B, CIP2A, CISD1, CISD2, CLCC1, CLINT1, CLN6, CLPB, CLPTM1, CLPX, CMC1, CNIH4, CNOT9, CNP, COA3, COMT, COPA, COPB1, COPB2, COPE, COPG1, COPG2, COQ6, COQ7, COQ8A, COX20, COX4I1, COX5A, COX5B, COX6A1, COX6B1, COX6C, COX7A2, COX7B, COX7C, COX8A, COXFA4, CPD, CPT1A, CPT2, CSE1L, CTNND1, CTPS1, CYB5A, CYB5B, CYB5R1, CYB5R3, CYC1, CYP51A1, DAD1, DARS1, DCAKD, DCD, DDB1, DDOST, DDRGK1, DDX60L, DHCR24, DHCR7, DHODH, DHRS7, DNAAF11, DNAAF5, DNAH5, DNAJA1, DNAJA2, DNAJC19, DNAJC7, DNM1L, DOLPP1, DPM1, DPM3, DUSP9, DYNC1H1, DYNLT1, EARS2, ECPAS, EEF1B2, EEF1E1, EEF1G, EEF2, EIF2B2, EIF2B3, EIF4A1, ELMOD2, ELOC, ELOVL5, EMC2, EPHX1, EPRS1, ERGIC1, ERGIC3, ERLIN2, ESYT1, ETFA, ETFDH, EXOC8, F11R, FADS1, FAF2, FAM3C, FANCD2, FANCI, FAR1, FASTKD4, FASTKD5, FDFT1, FECH, FIS1, FKBP8, FUNDC2, GALK1, GALNT2, GALNT7, GANAB, GAPDH, GART, GBA1, GBF1, GCDH, GCN1, GDPD1, GET3, GFM1, GLUD1, GNAI3, GNAS, GNB1, GNB2, GNG10, GNG5, GNPAT, GOLT1B, GOSR2, GPD1L, GPD2, GPR180, GPX8, GSTA4, GSTK1, GSTM2, GSTM3, GSTP1, GTF2I, GXYLT1, H4C1, HACD3, HACL2, HADHA, HADHB, HAX1, HBA1, HCCS, HELLS, HIGD1A, HINT3, HK2, HLA-A, HM13, HMOX1, HMOX2, HNRNPA1, HNRNPF, HSD17B10, HSD17B11, HSD17B12, HSDL1, HSP90AA1, HSP90AB1, HSPA13, HSPA5, HSPA8, HSPA9, HSPB1, HSPD1, HTATIP2, IARS1, IDH2, IDH3A, IDH3G, IGSF8, ILF2, IMMT, IPO4, IPO5, IPO7, IRAK1, IRS4, ITGA6, ITGB1, ITGB6, JAGN1, JAM3, KHSRP, KPNA2, KPNB1, KRT1, KRT10, KRT14, KRT2, KRT5, KRT9, L2HGDH, LAMP1, LAMP2, LAMTOR1, LAMTOR2, LAMTOR5, LANCL1, LARS2, LBR, LCLAT1, LDHA, LDHB, LETM1, LMAN1, LMAN2, LMF2, LPCAT1, LRBA, LRPPRC, LRRC59, LSS, M6PR, MAD2L1, MAGT1, MARCKS, MARCKSL1, MAT2A, MCL1, MCM7, MDN1, MFN2, MGST3, MLEC, MLST8, MOGS, MPC2, MPDU1, MPV17, MRPL10, MRPL12, MT-ATP8, MT-CO2, MT-CO3, MTCH2, MTFP1, MTOR, MTR, MTX1, MYBBP1A, MYCBP, NAMPT, NAPA, NAPG, NAT14, NCAM1, NCAPD2, NCAPH, NCDN, NCEH1, NCLN, NCSTN, NDC1, NDRG1, NDRG3, NDUFA10, NDUFA11, NDUFA13, NDUFA2, NDUFA5, NDUFA6, NDUFA8, NDUFAB1, NDUFAF2, NDUFAF3, NDUFAF4, NDUFB10, NDUFB11, NDUFB4, NDUFS1, NDUFS2, NDUFS3, NDUFS6, NDUFS7, NDUFS8, NDUFV1, NDUFV2, NIPSNAP1, NIPSNAP2, NNT, NONO, NPM1, NPTN, NSDHL, NSF, NTPCR, NUFIP2, NUP188, NUP205, OCIAD1, ODR4, OPA1, OSBP, OSTC, PAIP1, PAM16, PANK4, PCBP1, PCBP2, PCNA, PCYOX1, PCYT1A, PDHB, PDIA6, PEX11B, PEX14, PFKL, PFKM, PFKP, PGRMC1, PGRMC2, PGS1, PHB1, PHB2, PHGDH, PI4K2A, PIGT, PITPNA, PITPNB, PLA2G4A, PLIN3, POLDIP2, PON2, POR, PPP2R1A, PPP2R1B, PPP6C, PPT1, PRAF2, PRDX1, PREB, PRKDC, PRXL2A, PSAP, PSMC2, PSMC3, PSMC4, PSMC5, PSMC6, PSMD1, PSMD12, PSMD14, PSMD2, PSMD6, PSMD9, PSME2, PSME3, PTBP1, PTGES2, PTGFRN, PTK7, PTMA, PTPN1, PTPRF, PTRH2, PTTG1IP, PVR, PYCR1, PYCR2, PYCR3, QSOX2, RAB10, RAB13, RAB14, RAB18, RAB1A, RAB1B, RAB21, RAB2A, RAB2B, RAB35, RAB5A, RAB5B, RAB5C, RAB6A, RAB6B, RAB7A, RAB8A, RABL3, RAC1, RACK1, RALA, RALB, RAN, RANBP1, RANGAP1, RAP1B, RARS1, RDH10, RDH11, RDH14, REEP5, RFC5, RFT1, RHOA, RHOG, RIF1, RPL10A, RPL11, RPL14, RPL18A, RPL22, RPL23, RPL24, RPL29, RPL3, RPL30, RPL31, RPL34, RPL4, RPL6, RPL7, RPL7A, RPLP0, RPLP1, RPLP2, RPN1, RPN2, RPS12, RPS13, RPS2, RPS20, RPS23, RPS3, RPS3A, RPS5, RPS6, RPS7, RPS8, RPSA, RRAS2, RRP12, RTN1, RTN3, RTN4, RUVBL1, RUVBL2, RYK, S100A8, SACM1L, SAMHD1, SCAMP1, SCAMP2, SCAMP3, SCARB2, SCCPDH, SCD, SCFD1, SCN8A, SCO2, SDCBP, SDHA, SDHB, SDHC, SEC22B, SEC61A1, SEC61G, SEC62, SELENOI, SERPINH1, SFN, SFXN1, SH3GLB1, SIGMAR1, SLC16A1, SLC1A5, SLC25A1, SLC25A10, SLC25A11, SLC25A13, SLC25A14, SLC25A17, SLC25A22, SLC25A24, SLC25A3, SLC25A4, SLC25A5, SLC25A6, SLC30A1, SLC33A1, SLC35A4, SLC35B2, SLC35F6, SLC39A14, SLC3A2, SLC44A1, SLC75A1, SLC7A5, SMC2, SMC4, SMIM13, SNRPF, SPCS2, SPCS3, SPTLC1, SQLE, SRPRB, SSBP1, SSR1, SSR3, SSR4, STAT3, STOML2, STT3A, STX12, STX18, STX4, STX5, STX7, STXBP3, SUCLA2, SUCLG1, SUCLG2, SURF4, SYMPK, SYNGR1, SYNJ2BP, SYPL1, TAMM41, TARS2, TBC1D15, TBX19, TCP1, TECR, TECRL, TELO2, TEX264, TF, TFRC, THEM6, TIMM17A, TIMM23, TIMM44, TIMM50, TIMM9, TIMMDC1, TM9SF2, TM9SF3, TM9SF4, TMCO1, TMED10, TMED2, TMED3, TMED4, TMED5, TMED7, TMED9, TMEM109, TMEM115, TMEM165, TMEM205, TMEM263, TMEM33, TMEM43, TMEM70, TMEM97, TMPO, TMT1A, TMX1, TMX2, TMX4, TNKS, TNPO1, TNPO3, TOMM20, TOMM22, TOMM40, TOMM70, TOR1AIP1, TOR1AIP2, TPBG, TPD52L2, TRAPPC5, TRIM28, TRIP13, TRMT112, TSPAN3, TSPAN31, TSPAN6, TSPO, TUBA1C, TUBB, TUBB3, TUBB4B, TUBB6, TUBB8, TUBGCP2, TUFM, UBE2G2, UBE3C, UBXN4, UCK2, UFSP2, UMPS, UNC45A, UQCC1, UQCR10, UQCRB, UQCRC1, UQCRC2, UQCRFS1, UQCRH, UQCRQ, VAMP7, VAMP8, VAPA, VAPB, VAT1, VCP, VDAC1, VDAC2, VDAC3, VIM, VKORC1, VMA21, VPS45, VPS4A, VTI1B, WRNIP1, XPO1, XPO5, YIPF5, YIPF6, YWHAQ, ZMPSTE24, ZW10

Column: elife-58277-fig6-data2.xlsx-Analysed-Gene_names
Caption: Mass spectrometry data used in Figure 6e
Genes (792): ABCA8, ABCD3, ABCE1, ABCF2, ACADM, ACAT1, ACLY, ACP1, ACTB, ACTG1, ACTR3, ADAR, AFDN, AFG3L2, AGK, AGPAT1, AHCY, AHSA1, AIFM1, AIMP1, AIMP2, AKAP8L, ALCAM, ALDH18A1, ALDH1B1, ALYREF, AP1M1, AP2M1, AP3D1, APMAP, ARCN1, ARL6IP1, ARL6IP5, ASCC3, ASNS, ASPH, ATAD3A, ATAD3B, ATP1B3, ATP2A2, ATP5F1A, ATP5F1B, ATP5F1C, ATP5F1D, ATP5ME, ATP5MF, ATP5MG, ATP5MJ, ATP5MK, ATP5PB, ATP5PD, ATP5PF, ATP5PO, ATXN2L, AURKAIP1, BCAP31, BCLAF1, BRIX1, BSG, BYSL, C11orf98, C1QBP, C1orf35, C8orf33, CALML5, CAND1, CANX, CAPRIN1, CASC3, CBR1, CBR3, CCDC47, CCT3, CCT4, CCT5, CCT6A, CCT7, CCT8, CD47, CD81, CDC42, CDC5L, CDC73, CDK5RAP2, CEP170, CHCHD3, CHLSN, CHTOP, CISD2, CKAP4, CLIC1, CLTC, CMSS1, CNIH4, CNP, COA3, COIL, COL1A1, COPA, COPB1, COPE, COPG1, COX4I1, COX5A, COX5B, COX6B1, COX6C, COX7A2, COXFA4, CPSF2, CRNKL1, CSE1L, CTPS1, CYB5A, CYB5B, CYB5R1, CYB5R3, CYP51A1, DAD1, DAZAP1, DCD, DDOST, DDRGK1, DDX1, DDX17, DDX18, DDX21, DDX23, DDX24, DDX27, DDX46, DDX5, DDX50, DDX54, DERL1, DHCR24, DHCR7, DHRS7, DHX15, DHX16, DHX29, DHX30, DHX36, DHX57, DHX9, DIMT1, DIS3, DKC1, DNAAF5, DNAJA1, DNAJA3, DNAJC19, DPM1, DPM3, DSG2, DYNC1H1, EBNA1BP2, EEF1G, EEF2, EFTUD2, EIF2A, EIF2D, EIF2S1, EIF2S2, EIF3D, EIF4A1, EIF4A3, EIF4E, EIF4G1, EIF4G2, EIF6, ELAVL1, ELOB, EMC10, EMC2, EMC4, EMC7, EMD, ENO1, EPRS1, ERC1, ERH, ESD, ESYT1, ETFA, EXOSC10, FAF2, FAM120A, FAM162A, FAM3C, FARSA, FASN, FASTKD4, FAU, FBL, FDPS, FEN1, FIP1L1, FKBP4, FKBP5, FTSJ3, FUBP3, FUS, FYTTD1, G3BP1, G3BP2, GALNT2, GAPDH, GART, GCN1, GEMIN5, GMPS, GNAS, GNB1, GNG12, GNG5, GNL2, GNL3, GOLGA5, GOSR1, GPATCH4, GRPEL1, GRSF1, GRWD1, GSPT1, GSTA4, GSTM2, GSTM3, GSTP1, GTF2I, GTPBP4, H1-0, H1-10, H1-3, H1-4, H4C1, HACD3, HADHA, HADHB, HM13, HMOX1, HMOX2, HNRNPA0, HNRNPA1, HNRNPA2B1, HNRNPA3, HNRNPAB, HNRNPD, HNRNPDL, HNRNPF, HNRNPH1, HNRNPH2, HNRNPK, HNRNPL, HNRNPLL, HNRNPM, HNRNPR, HNRNPU, HNRNPUL1, HP1BP3, HPRT1, HS2ST1, HSD17B12, HSFY1, HSP90AA1, HSP90AB1, HSPA5, HSPA8, HSPA9, HSPB1, HSPD1, IARS1, IDH2, IDH3A, IGF2BP1, IGF2BP2, IGF2BP3, IK, IKBIP, ILF2, ILF3, ILKAP, IMMT, INTS1, IPO7, IPO9, IQGAP1, IRS4, ITGB1, ITPA, IVD, JAGN1, KHDRBS1, KHSRP, KIF23, KIF2A, KPNA2, KPNB1, KPRP, KRI1, KRR1, KTN1, LARP1, LARP7, LARS1, LAS1L, LBR, LCLAT1, LDHA, LDHB, LETM1, LMAN1, LMAN2, LMAN2L, LMNB1, LMNB2, LRPPRC, LRRC10B, LRRC47, LRRC59, LSM12, LTV1, LUC7L3, LYAR, M6PR, MARCKS, MATR3, MCM5, MLEC, MOGS, MOV10, MPDU1, MPHOSPH6, MRM3, MRPL11, MRPL12, MRPL15, MRPL16, MRPL2, MRPL22, MRPL23, MRPL27, MRPL28, MRPL3, MRPL38, MRPL40, MRPL41, MRPL44, MRPL46, MRPL47, MRPL48, MRPL54, MRPL55, MRPL9, MRPS15, MRPS17, MRPS18B, MRPS2, MRPS21, MRPS22, MRPS23, MRPS25, MRPS26, MRPS27, MRPS31, MRPS34, MRPS35, MRPS5, MRPS9, MSH2, MSI1, MSI2, MT-ATP6, MT-CO2, MTCH2, MTDH, MTHFD1, MTHFD1L, MTREX, MYBBP1A, MYH10, MYH9, MYL6, MYO1B, MYO1C, MYO1D, MYO6, NAA15, NAMPT, NAP1L1, NARS1, NAT10, NCBP1, NCLN, NDUFA11, NDUFA13, NDUFA2, NDUFAF2, NDUFB3, NDUFS1, NDUFS3, NDUFS6, NDUFS8, NDUFV1, NFXL1, NHP2, NIFK, NIPSNAP1, NKRF, NNT, NOM1, NONO, NOP16, NOP2, NOP58, NPM1, NSDHL, NSUN2, NUB1, NUCLEOLIN, NUFIP2, NUP155, NUP205, NUP93, NUP98, NXF1, OCIAD1, OSTC, P4HA1, PA2G4, PABPC4, PABPN1, PAM16, PARP1, PATL1, PCBP1, PCK2, PCNA, PDE12, PDHB, PDIA6, PDS5A, PDS5B, PES1, PFN1, PGAM5, PGP, PGRMC1, PGRMC2, PHB1, PHB2, PHF6, PHGDH, PKM, PLRG1, PNN, PNO1, POGZ, POLDIP3, POLR1C, POLR2H, POLR3A, POP1, PPAN, PRAF2, PREB, PRIM2, PRKAR2A, PRKDC, PRKRA, PRP4K, PRPF19, PRPF3, PRPF31, PRPF40A, PRPF6, PRPF8, PRRC2A, PRRC2C, PRXL2A, PSIP1, PSMC1, PSMC2, PSMC4, PSMC5, PSMC6, PSMD2, PSMD3, PSMD6, PTGES3, PTPN1, PTRH2, PURA, PVR, PYCR1, PYCR2, PYGL, RAB14, RAB1A, RAB2A, RAB7A, RAE1, RALA, RALY, RAN, RANBP1, RARS1, RBM14, RBM25, RBM26, RBM34, RBM39, RBM42, RBMX, RBMX2, RECQL, RFC1, RFC3, RFC4, RO60, ROCK2, RPL10, RPL10A, RPL11, RPL12, RPL13, RPL13A, RPL14, RPL15, RPL17, RPL18, RPL18A, RPL19, RPL21, RPL22, RPL22L1, RPL23, RPL23A, RPL24, RPL26, RPL26L1, RPL27, RPL27A, RPL28, RPL29, RPL3, RPL30, RPL31, RPL32, RPL34, RPL35, RPL35A, RPL36, RPL36A, RPL36AL, RPL37, RPL37A, RPL38, RPL4, RPL5, RPL6, RPL7, RPL7A, RPL8, RPL9, RPLP1, RPLP2, RPN1, RPN2, RPS11, RPS12, RPS13, RPS14, RPS15, RPS15A, RPS16, RPS17, RPS18, RPS19, RPS2, RPS20, RPS23, RPS24, RPS25, RPS29, RPS3, RPS3A, RPS4X, RPS5, RPS6, RPS7, RPS8, RPS9, RRBP1, RRP1, RRP12, RRP1B, RSL1D1, RTCB, RTN1, RTN4, RTRAF, RTTN, RUVBL1, SAE1, SAP18, SART3, SBDS, SCAMP1, SCAMP3, SCAMP4, SCARB2, SCD, SCO1, SDHA, SDHB, SDHD, SEC11A, SEC22B, SEC61B, SEC61G, SEC62, SEC63, SELENOI, SERBP1, SERPINH1, SF1, SF3B1, SF3B2, SF3B3, SF3B4, SF3B6, SFN, SFPQ, SFXN1, SLC16A1, SLC1A5, SLC25A10, SLC25A11, SLC25A3, SLC25A5, SLC29A1, SLC35F6, SLC3A2, SLC7A1, SLIRP, SLK, SMARCA5, SMC1A, SMC3, SMU1, SND1, SNRNP200, SNRNP40, SNRNP70, SNRPA, SNRPA1, SNRPB2, SNRPC, SNRPD1, SNRPD2, SNRPD3, SNRPE, SNRPF, SON, SPCS1, SPCS2, SPCS3, SPTBN2, SRP14, SRP19, SRP54, SRP68, SRP72, SRP9, SRPK1, SRRM1, SRRT, SRSF1, SRSF10, SRSF2, SRSF3, SRSF4, SRSF5, SRSF6, SRSF7, SSB, SSR1, SSR4, STAU1, STK10, STOML2, STT3A, STT3B, STX12, STX7, SUCLG1, SUGT1, SURF4, SURF6, SYNCRIP, TARDBP, TARS1, TBL2, TCOF1, TCP1, TES, TEX10, TFRC, THOC2, THRAP3, THUMPD1, TIAL1, TIMM44, TLN2, TM9SF2, TMED10, TMED2, TMED3, TMED4, TMED5, TMED7, TMED9, TMEM109, TMEM143, TMEM43, TMPO, TMX1, TOMM20, TOMM22, TOMM34, TOMM70, TPM4, TRA2B, TRAM1, TRIM28, TSFM, TSLIG3A, TSLIG3B, TSPAN3, TSPYL1, TSR1, TUBB, TUFM, TXN, U2AF2, U2SURP, UBAP2L, UBE2M, UBL5, UCHL5, UPF1, UQCR10, UQCRB, UQCRC1, UQCRC2, UQCRQ, USP10, USP39, VAMP3, VAMP7, VAPA, VAPB, VARS1, VAT1, VDAC1, VDAC2, VDAC3, VIM, VMA21, VPS35, XPO1, XRCC6, XRN2, YARS1, YBX1, YBX3, YTHDC1, YTHDC2, YTHDF2, YWHAH, YWHAQ, ZC3H11A, ZC3H18, ZC3HAV1, ZCCHC17, ZCRB1, ZFC3H1, ZFR, ZMPSTE24, ZNF326, ZNF768
